Paper: PMC8933414
Gene lists read by software from the paper's tables and supplementary files (Rummagene). Names were converted to human gene symbols, whatever the organism studied; row order is not kept.

Column: 41467_2022_28800_MOESM11_ESM.xlsx-Fig_7e-Unnamed_3
Genes (15): RPS28, PSMD1, RPS27, RPS16, RPS29, RPS21, RPS25, RPS23, RPS15, RPS20, RPS24, RPS18, RPS5, RPS17, RPS19

Column: 41467_2022_28800_MOESM11_ESM.xlsx-Fig_7h-Unnamed_3
Genes (9): F8, F10, F12, F7, F5, F11, F3, F9, F2
